Source: Rummagene, which extracts columns of genes from supplementary tables. Genes are given as human symbols even where the study used another organism, and not in the table's order.

Genes (5): ACTB, DHX15, HDAC2, GRIK2, LMNA
Column: 13046_2025_3610_MOESM1_ESM.docx-0-Gene_symbol

Paper: PMC12821908
